Paper: PMC7664030
Source: Rummagene, which extracts columns of genes from supplementary tables. Genes are given as human symbols even where the study used another organism, and not in the table's order.

Column: 12859_2020_3842_MOESM4_ESM.xlsx-Drug_target-Target_name
Caption: data. The list of human protein kinases in this study is defined by ProKinO [**4**]  Additional file 4. PKI target groups and PKI structures
Genes (362): AAK1, ABL1, ABL2, ACVR1, ACVR1B, ACVR2A, ACVR2B, ACVRL1, AKT1, AKT2, AKT3, ALK, ANKK1, ATM, AURKA, AURKB, AURKC, AXL, BCR, BLK, BMP2K, BMPR1A, BMPR1B, BMPR2, BMX, BRAF, BRD2, BRD3, BRD4, BRDT, BRSK1, BRSK2, BTK, CAMK1, CAMK1D, CAMK2A, CAMK2B, CAMK2D, CAMK2G, CAMK4, CAMKK1, CAMKK2, CASK, CDC42BPA, CDC42BPB, CDC42BPG, CDK1, CDK11A, CDK11B, CDK13, CDK14, CDK15, CDK16, CDK17, CDK18, CDK19, CDK2, CDK3, CDK4, CDK5, CDK6, CDK7, CDK8, CDK9, CDKL1, CDKL2, CDKL3, CDKL5, CHEK1, CHEK2, CHUK, CILK1, CIT, CLK1, CLK2, CLK3, CLK4, COQ8A, COQ8B, CSF1R, CSK, CSNK1A1, CSNK1A1L, CSNK1D, CSNK1E, CSNK1G1, CSNK1G2, CSNK1G3, CSNK2A1, CSNK2A2, DAPK1, DAPK2, DAPK3, DCLK1, DCLK2, DCLK3, DDR1, DDR2, DMPK, DSTYK, DYRK1A, DYRK1B, DYRK2, EGFR, EIF2AK1, EIF2AK2, EPHA1, EPHA2, EPHA3, EPHA4, EPHA5, EPHA6, EPHA7, EPHA8, EPHB1, EPHB2, EPHB3, EPHB4, EPHB6, ERBB2, ERBB3, ERBB4, FER, FES, FGFR1, FGFR2, FGFR3, FGFR4, FGR, FLT1, FLT3, FLT4, FRK, FYN, GAK, GRK1, GRK4, GRK7, GSK3A, GSK3B, HASPIN, HCK, HIPK1, HIPK2, HIPK3, HIPK4, IGF1R, IKBKB, IKBKE, INSR, INSRR, IRAK1, IRAK3, IRAK4, ITK, JAK1, JAK2, JAK3, KDR, KIT, LATS1, LATS2, LCK, LIMK1, LIMK2, LRRK2, LTK, LYN, MAK, MAP2K1, MAP2K2, MAP2K3, MAP2K4, MAP2K5, MAP2K6, MAP3K1, MAP3K10, MAP3K11, MAP3K12, MAP3K19, MAP3K2, MAP3K20, MAP3K3, MAP3K7, MAP3K8, MAP3K9, MAP4K1, MAP4K2, MAP4K3, MAP4K4, MAP4K5, MAPK1, MAPK10, MAPK11, MAPK12, MAPK13, MAPK14, MAPK15, MAPK3, MAPK4, MAPK6, MAPK7, MAPK8, MAPK9, MAPKAPK2, MAPKAPK5, MARK1, MARK2, MARK3, MARK4, MAST1, MELK, MERTK, MET, MINK1, MKNK1, MKNK2, MST1R, MTOR, MUSK, MYLK, MYLK2, MYLK3, MYLK4, MYO3A, MYO3B, NEK11, NEK2, NEK3, NEK5, NEK6, NEK7, NEK9, NIM1K, NLK, NTRK1, NTRK2, NTRK3, NUAK1, NUAK2, OXSR1, PAK1, PAK2, PAK3, PAK4, PAK5, PAK6, PDGFRA, PDGFRB, PDPK1, PHKG1, PHKG2, PIM1, PIM2, PIM3, PKN1, PKN2, PLK1, PLK2, PLK3, PLK4, PRKAA1, PRKAA2, PRKACA, PRKACB, PRKCA, PRKCB, PRKCD, PRKCE, PRKCG, PRKCH, PRKCQ, PRKD1, PRKD2, PRKD3, PRKDC, PRKG1, PRKG2, PRKX, PRRT2, PTK2, PTK2B, PTK6, RAF1, RET, RIOK1, RIOK2, RIOK3, RIPK1, RIPK2, RIPK4, ROCK1, ROCK2, ROS1, RPS6KA1, RPS6KA2, RPS6KA3, RPS6KA4, RPS6KA5, RPS6KA6, RPS6KB1, SBK1, SBK3, SGK2, SGK3, SIK1, SIK2, SLK, SNRK, SRC, SRMS, SRPK1, SRPK2, SRPK3, STK10, STK11, STK16, STK17A, STK17B, STK24, STK25, STK26, STK3, STK32A, STK32B, STK32C, STK33, STK35, STK36, STK38, STK38L, STK39, STK4, SYK, TAOK1, TAOK2, TAOK3, TBK1, TEC, TEK, TESK1, TGFBR1, TGFBR2, TIE1, TLK1, TLK2, TNIK, TNK1, TNK2, TNNI3K, TSSK1B, TTK, TXK, TYK2, TYRO3, ULK1, ULK2, ULK3, WEE1, WEE2, YES1, ZAP70
